Gene lists read by software from the paper's tables and supplementary files (Rummagene). Names were converted to human gene symbols, whatever the organism studied; row order is not kept.

Genes (9): SLC39A1 SLC39A10 SLC39A11 SLC39A12 SLC39A5 SLC39A6 SLC39A7 SLC39A8 SLC39A9
Column: 12870_2022_3595_MOESM6_ESM.xlsx-Additional_file_6-Unnamed_1
Caption: were found in both the ZIP and HMA tef families of transporters (Additional files **6**)  Additional file 6. Variants identified in the coding regions of teff ZIP type transporters

Paper: PMC9047342
